Paper: PMC7812211
Source: Rummagene, which extracts columns of genes from supplementary tables. Genes are given as human symbols even where the study used another organism, and not in the table's order.

Column: atm-08-24-1685.nxml--Genomic_alteration
Genes (5): ERCC2 MGMT MLH1 MUTYH POLE
